Paper: PMC9928518
Gene lists read by software from the paper's tables and supplementary files (Rummagene). Names were converted to human gene symbols, whatever the organism studied; row order is not kept.

Column: SCI2023-8934210.nxml--Gene
Caption: patients with high SAMMSON expression (Figure 4(b)). Top eight downregulated TFs are listed in **Table 5**  Top eight downregulated transcription factors in skin cutaneous melanoma patients with high SAMMSON expressionPRB4PRH1KRT17PRB1TCF21MKXFOXA2ELF5
Genes (8): PRB1 PRB4 MKX PRH1 TCF21 ELF5 FOXA2 KRT17
